Gene lists read by software from the paper's tables and supplementary files (Rummagene). Names were converted to human gene symbols, whatever the organism studied; row order is not kept.

Genes (5): C2, C6, C5, C4A, C3
Column: ao4c00223.nxml-Table_3-component

Paper: PMC11079913
